Paper: PMC7750223
Source: Rummagene, which extracts columns of genes from supplementary tables. Genes are given as human symbols even where the study used another organism, and not in the table's order.

Column: Vetworld-13-2401.nxml--Cornea_No
Caption: The general observations of the animals used for the study are presented in **Table-2**  List of animals in the study with general observations on breed, age, sex, eye affected, type of lesion, area of lesion, duration since occurrence and complications of condition in Group I and Group IIC1C2C3C4C5C6C7C8C9C10C11C12
Genes (8): C12orf57, C2, C3, C4A, C5, C6, C7, C9
